Gene lists read by software from the paper's tables and supplementary files (Rummagene). Names were converted to human gene symbols, whatever the organism studied; row order is not kept.

Genes (8): PIGR, LRCH4, CDSN, DSC1, CST2, DSG1, MSLN, DSP
Column: v1.xml-Table_2-Gene_name

Paper: PMC10409878
